Paper: PMC13791364 (part 1 of 3)
Gene lists read by software from the paper's tables and supplementary files (Rummagene). Names were converted to human gene symbols, whatever the organism studied; row order is not kept.

Column: JEV2-15-e70394-s001.xlsx-Sup_table-Unnamed_2; JEV2-15-e70394-s001.xlsx-HM-Gene_names
Genes (1394): A2ML1, AAAS, AARS1, ABCB1, ABCB6, ABCC1, ABCC2, ABCC4, ABCC5, ABCF1, ABCF3, ABCG2, ABI1, ABTB2, ACAT2, ACLY, ACO1, ACO2, ACP1, ACSL4, ACTA1, ACTB, ACTG1, ACTN1, ACTN4, ACTR1A, ACTR2, ACTR3, ADAM10, ADAM15, ADAM17, ADAM9, ADCY9, ADGRG2, ADSL, ADSS2, AFAP1, AFDN, AGFG1, AGRN, AHCY, AHCYL1, AHNAK, AHSA1, AIDA, AIFM2, AK1, AKR1A1, AKR1B1, ALDH16A1, ALDH1L1, ALDH3B1, ALDH7A1, ALDH9A1, ALDOA, ALDOC, ALPL, ALPP, ANKFY1, ANKH, ANKRD50, ANLN, ANO6, ANTXR1, ANXA1, ANXA11, ANXA2, ANXA3, ANXA4, ANXA5, ANXA6, ANXA7, AP1B1, AP2A1, AP2A2, AP2B1, AP2M1, APEH, APOB, APPL1, APRT, ARF1, ARF4, ARF6, ARG1, ARHGAP1, ARHGAP18, ARHGAP35, ARHGAP39, ARHGDIA, ARHGEF1, ARHGEF7, ARL8B, ARPC1B, ARPC2, ARPC3, ARPC4, ARPC5, ARRDC1, ASNS, ASS1, ATAD3C, ATIC, ATP11A, ATP11C, ATP13A3, ATP1A1, ATP1B1, ATP1B3, ATP2B1, ATP2B4, ATP2C1, ATP5F1A, ATP5F1B, ATP6V0A1, ATP6V0A2, ATP6V0D1, ATP6V1A, ATP6V1B2, ATP6V1C1, ATP9A, ATRN, ATXN10, AXL, AZGP1, B2M, BACE2, BAG2, BAG5, BAIAP2, BAIAP2L1, BASP1, BCAM, BCAR1, BCL2L12, BLVRA, BLVRB, BMPR1A, BPNT1, BROX, BSG, BST2, BTN2A1, BUB3, BZW1, BZW2, C1orf226, C2, CA9, CAB39, CACYBP, CAD, CADM1, CADM4, CALD1, CALML5, CALR, CAND1, CANX, CAP1, CAPG, CAPN1, CAPN2, CAPZA1, CAPZA2, CAPZB, CARHSP1, CARMIL1, CARS1, CASK, CASKIN2, CASP14, CAST, CAT, CAV1, CBARP, CBR1, CBS, CCN1, CCNB1, CCNY, CCNYL1, CCT2, CCT3, CCT4, CCT5, CCT6A, CCT7, CCT8, CD109, CD151, CD276, CD2AP, CD44, CD46, CD47, CD55, CD58, CD59, CD63, CD70, CD81, CD82, CD9, CD99L2, CDC123, CDC37, CDC42, CDC42BPA, CDC42BPB, CDC42EP4, CDC50A, CDCA3, CDH10, CDK1, CDSN, CELSR2, CEMIP2, CEP55, CFB, CFI, CFL1, CFL2, CHMP1B, CHMP2A, CHMP4B, CHMP6, CHORDC1, CIB1, CIT, CKB, CLDND1, CLIC1, CLIC4, CLMP, CLSTN1, CLTA, CLTC, CLU, CMBL, CMIP, CMPK1, CNDP2, CNN2, CNNM3, CNNM4, CNOT12, CNP, COASY, COL12A1, COL18A1, COL4A1, COL4A2, COL5A1, COL6A1, COL6A3, COPA, COPB1, COPG1, COPS3, COPS4, CORO1B, CORO1C, COTL1, CPD, CPM, CPNE1, CPNE3, CPNE8, CPS1, CRABP2, CRK, CRKL, CRLF1, CSDE1, CSE1L, CSK, CSNK1G3, CSPG4, CSRP1, CSTA, CSTB, CTDSP1, CTH, CTNNA1, CTNNAL1, CTNND1, CTPS1, CTSD, CTSZ, CTTN, CUL1, CUL3, CUL4A, CXADR, CXCR4, CYFIP1, CYRIB, CYSTM1, DAAM1, DAB2, DAB2IP, DAG1, DARS1, DBN1, DBNL, DCD, DCTN1, DDAH1, DDAH2, DDB1, DDR1, DDR2, DDX19A, DDX21, DDX3X, DDX5, DHX15, DHX9, DIAPH1, DIP2B, DLG1, DLG3, DLG5, DMD, DNAJA1, DNAJA2, DNAJB1, DNAJB4, DNAJC7, DNM2, DOCK1, DOCK10, DOCK5, DOCK7, DOCK9, DPP3, DPYSL2, DRG1, DSC1, DSC2, DSG1, DSG2, DSG4, DSP, DSTN, DTNB, DTYMK, DYNC1H1, DYNC1I2, DYNC1LI1, ECEL1, ECPAS, EDF1, EDIL3, EEF1A1, EEF1B2, EEF1D, EEF1G, EEF2, EFHD2, EFNB1, EFR3A, EFR3B, EFTUD2, EGFR, EHBP1L1, EHD1, EHD2, EHD4, EIF1AX, EIF2S1, EIF2S3, EIF3A, EIF3B, EIF3C, EIF3D, EIF3E, EIF3F, EIF3G, EIF3H, EIF3I, EIF3K, EIF3L, EIF3M, EIF4A1, EIF4A3, EIF4B, EIF4G1, EIF4H, EIF5, EIF5A, EIF6, ELMO2, ELP1, EML2, ENAH, ENG, ENO1, ENO3, ENTPD2, EPB41, EPB41L1, EPB41L2, EPB41L5, EPHA2, EPHB4, EPPK1, EPRS1, EPS15, EPS15L1, ERBB2, ERBIN, ERC1, ERP44, ETF1, EZR, F10, F11R, FABP3, FAM120A, FAM171A2, FAM234A, FARP1, FARP2, FAS, FASN, FAU, FBLN1, FBLN2, FDPS, FERMT1, FERMT2, FH, FHL2, FKBP1A, FKBP4, FLNA, FLNB, FLOT1, FLOT2, FLVCR1, FMNL1, FMNL2, FN1, FOLR1, FRMD8, FSCN1, FTH1, FYN, G6PD, GALK1, GALNT2, GANAB, GAPDH, GART, GCLM, GCN1, GDA, GDI1, GDI2, GFPT1, GGCT, GGH, GGT1, GIPC1, GIPC3, GIT1, GLG1, GLO1, GLOD4, GLRX3, GMFB, GMPS, GNA11, GNA12, GNA13, GNAI1, GNAI2, GNAI3, GNAO1, GNAQ, GNAS, GNB1, GNB2, GNB4, GNE, GNG12, GNPDA1, GNS, GOLGA7, GOT1, GOT2, GPC1, GPI, GPR37, GPRIN1, GRB2, GRK6, GSDMA, GSDME, GSK3B, GSN, GSPT1, GSR, GSS, GSTM3, GTPBP2, GTPBP4, GYS1, H1-2, H1-4, H1-5, H2AC14, H2AC6, H2BC13, H3C15, H4C1, HARS1, HBB, HDGF, HDLBP, HEBP1, HGH1, HGS, HINT1, HIP1R, HLA-A, HLA-C, HMGCS1, HNRNPA1, HNRNPA2B1, HNRNPC, HNRNPH1, HNRNPK, HNRNPU, HP, HPD, HPRT1, HPX, HRAS, HSP90AA1, HSP90AB1, HSP90B1, HSPA1B, HSPA4, HSPA4L, HSPA5, HSPA8, HSPA9, HSPB1, HSPBP1, HSPD1, HSPG2, HSPH1, HTATIP2, HTRA1, HYCC1, IARS1, ICAM1, IDE, IDH1, IFITM1, IFNGR1, IFT25, IGF1R, IGF2R, IGK, IGSF3, IGSF8, IL10RB, IL17RA, IL1RAP, IL6ST, ILF3, ILK, IMPA1, IMPA2, IMPDH2, INPP5A, INPPL1, INSR, IPO4, IPO5, IPO7, IPO9, IQGAP1, IQGAP3, IST1, ITGA1, ITGA2, ITGA3, ITGA5, ITGA6, ITGAV, ITGB1, ITGB1BP1, ITGB3, ITGB5, ITIH4, ITSN1, ITSN2, JAK1, JOSD1, JUP, KIAA0040, KIDINS220, KIF14, KIF23, KIF5B, KIFBP, KIRREL1, KLHL13, KPLCE, KPNA1, KPNA2, KPNA3, KPNA6, KPNB1, KPRP, KRAS, KRT18, KYNU, L1CAM, LAMA1, LAMA5, LAMB1, LAMC1, LAMP1, LAMP2, LANCL1, LAP3, LARP1, LARS1, LASP1, LCN1, LDHA, LDHB, LDLR, LGALS1, LGALS3, LGALS3BP, LGALS7, LHFPL2, LIFR, LIMA1, LIN7C, LLGL1, LLGL2, LMAN1, LMNA, LMNB1, LMO7, LOXL2, LPL, LPP, LRFN1, LRP6, LRPPRC, LRRC1, LRRC15, LRRC57, LRRC8A, LSR, LSS, LTA4H, LTBR, LYN, LYPD3, LYPLA1, LYZ, M6PR, MACF1, MACROH2A1, MAGED2, MAMDC2, MAP2K1, MAP2K2, MAP4K4, MAPK1, MARCKS, MARCKSL1, MARK2, MAT2A, MAT2B, MCAM, MCC, MCM5, MDH1, ME1, MELTF, MEP1A, MET, MFGE8, MGRN1, MICA, MIF, MINK1, MISP, MME, MMP12, MMP15, MOB1A, MPP7, MPZL1, MPZL2, MRI1, MSLN, MSN, MTAP, MTHFD1, MTOR, MVB12A, MYG1, MYH10, MYH9, MYL12A, MYL6, MYO10, MYO1B, MYO1C, MYO1E, MYO9B, MYOF, NAA15, NAA50, NACA, NAMPT, NANS, NAP1L1, NAP1L4, NAPA, NAPG, NAPRT, NARS1, NCAPD2, NCCRP1, NCK1, NCKAP1, NCS1, NCSTN, NDC1, NDFIP2, NDRG1, NECTIN2, NEDD9, NF2, NHERF1, NHERF2, NHS, NHSL3, NIBAN1, NIBAN2, NIT2, NME1, NME2, NOP2, NOS1AP, NOTCH1, NOTCH2, NPEPPS, NPM1, NPR1, NPR3, NPTN, NQO1, NRAS, NRDC, NSF, NSFL1C, NT5E, NTMT1, NUCLEOLIN, NUDC, NUDT5, NUMB, NUP93, OBSL1, OLA1, OLR1, OSBP, P4HB, PA2G4, PABPC1, PACSIN2, PACSIN3, PAFAH1B1, PAICS, PAIP1, PAK2, PAK4, PALLD, PALM, PAPSS2, PARK7, PARP1, PARVA, PARVB, PCBP1, PCBP2, PCDH1, PCDH17, PCDH7, PCNA, PCSK9, PDAP1, PDCD10, PDCD5, PDCD6, PDCD6IP, PDE10A, PDIA3, PDIA4, PDIA6, PDLIM1, PDLIM5, PDPK1, PEBP1, PFAS, PFDN1, PFDN4, PFKL, PFKM, PFKP, PFN1, PGAM1, PGD, PGK1, PGLS, PGLYRP2, PGM1, PHACTR4, PHGDH, PHLDA2, PHLDA3, PHLDB1, PHLDB2, PI4K2A, PI4KA, PIP4K2A, PIP4K2C, PIP5K1A, PIR, PITPNB, PKM, PKN2, PKP1, PKP3, PKP4, PLAUR, PLCB3, PLCD3, PLCL2, PLD1, PLD3, PLEC, PLEKHO2, PLIN3, PLK1, PLOD2, PLP2, PLS1, PLS3, PLSCR1, PLSCR3, PLXNA1, PLXNB2, PLXND1, PMM2, PNP, PODXL, POF1B, POR, PPA1, PPAT, PPFIA1, PPFIBP1, PPIA, PPIB, PPID, PPM1H, PPME1, PPP1CA, PPP1CB, PPP1R12A, PPP1R14B, PPP1R16A, PPP1R18, PPP2CA, PPP2R1A, PPP2R1B, PPP2R2A, PPP2R5D, PPP3CA, PPP5C, PRAG1, PRDX1, PRDX2, PRDX5, PRDX6, PRKAR1A, PRKDC, PRMT1, PRNP, PROCR, PROSER2, PRPF19, PRSS23, PRSS56, PSAT1, PSEN1, PSMA1, PSMA4, PSMA5, PSMA6, PSMA7, PSMB1, PSMB4, PSMB5, PSMB6, PSMC1, PSMC2, PSMC3, PSMC5, PSMC6, PSMD1, PSMD11, PSMD12, PSMD13, PSMD2, PSMD3, PSMD4, PSMD5, PSMD7, PSMD9, PSME2, PSPH, PTGES3, PTGFRN, PTHLH, PTK2, PTP4A1, PTP4A2, PTPN11, PTPN23, PTPRA, PTPRF, PTPRJ, PTPRK, PTPRS, PUF60, PUS1, PVR, PXDN, PXN, RAB10, RAB11B, RAB13, RAB14, RAB18, RAB1A, RAB1B, RAB20, RAB21, RAB22A, RAB23, RAB2A, RAB34, RAB35, RAB4A, RAB5A, RAB5C, RAB6A, RAB7A, RAB8A, RAB8B, RAB9A, RABGGTB, RAC1, RACGAP1, RACK1, RAD23B, RALA, RALB, RAN, RANBP1, RANGAP1, RAP1A, RAP1B, RAP2B, RAP2C, RAPH1, RASA2, RASA3, RASAL2, RBBP4, RBBP7, RDX, RHBDF2, RHEB, RHOA, RHOB, RHOBTB3, RHOC, RHOF, RHOG, RIPOR1, RNF13, RNF149, RNH1, RNPEP, ROBO1, ROCK1, ROCK2, ROR1, ROR2, RP2, RPL10, RPL10A, RPL11, RPL12, RPL13, RPL13A, RPL14, RPL15, RPL17, RPL18, RPL18A, RPL19, RPL21, RPL22, RPL23, RPL23A, RPL24, RPL26, RPL27, RPL27A, RPL28, RPL29, RPL3, RPL30, RPL31, RPL32, RPL34, RPL35, RPL36, RPL36AL, RPL37A, RPL4, RPL5, RPL6, RPL7, RPL7A, RPL8, RPL9, RPLP0, RPLP2, RPN1, RPS10, RPS11, RPS12, RPS13, RPS14, RPS15, RPS15A, RPS16, RPS17, RPS18, RPS19, RPS2, RPS20, RPS21, RPS23, RPS25, RPS26, RPS27, RPS28, RPS3, RPS3A, RPS4X, RPS5, RPS6, RPS6KA3, RPS7, RPS8, RPS9, RPSA, RRAS, RRAS2, RRM1, RRM2, RSPRY1, RTCB, RTN4, RTN4RL2, RUVBL1, RUVBL2, S100A10, S100A11, S100A4, S100A6, S100A8, S100A9, SBDS, SBSN, SCAMP1, SCAMP3, SCAMP4, SCARB1, SCARB2, SCRIB, SDC1, SDC2, SDC4, SDCBP, SEC31A, SELENBP1, SEPTIN10, SEPTIN11, SEPTIN2, SEPTIN6, SEPTIN7, SEPTIN9, SERBP1, SERPINB1, SERPINB12, SERPINB3, SERPINB5, SERPINB6, SERPINH1, SF3B3, SFN, SH3BP4, SH3GL1, SHC1, SHCBP1, SHMT2, SKP1, SLC12A2, SLC12A7, SLC16A1, SLC16A3, SLC16A6, SLC19A1, SLC1A4, SLC1A5, SLC22A5, SLC25A5, SLC26A2, SLC26A6, SLC29A1, SLC2A1, SLC2A3, SLC30A1, SLC31A1, SLC38A1, SLC38A2, SLC39A1, SLC39A10, SLC39A14, SLC39A6, SLC3A2, SLC43A1, SLC43A3, SLC44A1, SLC44A2, SLC46A1, SLC4A2, SLC4A7, SLC52A2, SLC5A3, SLC5A6, SLC6A6, SLC6A8, SLC6A9, SLC7A1, SLC7A11, SLC7A2, SLC7A5, SLC7A6, SLCO4A1, SLK, SMC2, SMC4, SMOC1, SMPDL3B, SMS, SNAP23, SNAP25, SNAP29, SND1, SNTB1, SNTB2, SNX1, SNX17, SNX27, SNX5, SNX9, SOD1, SORBS2, SORD, SPAG1, SPART, SPECC1, SPTAN1, SPTBN1, SQSTM1, SRC, SRGAP1, SRGAP2, SRGAP3, SRI, ST13, STAM, STAT1, STAT3, STEAP3, STIP1, STK10, STK24, STK26, STK38, STMN1, STOM, STON2, STRAP, STUB1, STX11, STX2, STX3, STX4, STX7, STXBP1, STXBP2, STXBP3, SUSD2, SVIL, SVIP, SWAP70, SYNCRIP, SYNGR2, TAGLN2, TALDO1, TANC1, TAOK1, TAOK3, TARS1, TBC1D10A, TBC1D10B, TBCA, TBCD, TBXA2R, TCP1, TENM3, TES, TF, TFG, TFRC, TGFBR1, TGM1, TGM3, THBS1, THOP1, TIMP3, TINAGL1, TJP1, TJP2, TKFC, TKT, TLN1, TLN2, TM4SF1, TM7SF3, TM9SF2, TMBIM1, TMC6, TMC7, TMEM106B, TMEM132A, TMEM237, TNFAIP2, TNFRSF10A, TNFSF9, TNPO1, TNS1, TNS3, TOM1L1, TPD52L2, TPI1, TPM3, TPM4, TPP2, TPT1, TRAF7, TRAPPC3, TRIP10, TRIP13, TRIP6, TSG101, TSKU, TSN, TSPAN14, TSPAN3, TTC39C, TTC7A, TTLL12, TTR, TTYH3, TUBA1B, TUBA4A, TUBB, TUBB4B, TUBB6, TUFM, TWF1, TWF2, TXNDC17, TXNIP, TXNL1, TXNRD1, TYK2, TYMP, TYMS, UAP1, UBA1, UBA52, UBA6, UBE2C, UBE2L3, UBE2M, UBE2N, UBE2V1, UBTD1, UCK2, UGDH, UGP2, UNC45A, UPF1, USP14, USP43, USP5, USP6NL, USP7, USP8, USP9X, UTRN, VAMP3, VAMP7, VAMP8, VANGL1, VARS1, VASP, VAT1, VCL, VCP, VDAC1, VIM, VPS26A, VPS28, VPS29, VPS35, VPS4A, VTA1, VTN, WARS1, WASF1, WASF2, WASL, WBP2, WDR1, WDR44, WDR48, WIPF2, WLS, WNT5A, WWP1, XPNPEP1, XPO1, XPR1, XRCC5, XRCC6, YARS1, YBX1, YES1, YKT6, YWHAB, YWHAE, YWHAG, YWHAH, YWHAQ, YWHAZ, ZC3HAV1, ZDHHC5, ZYX

Column: JEV2-15-e70394-s001.xlsx-Venn-Gene_names
Genes (1074): AAAS, AARS1, ABCB6, ABCC1, ABCC2, ABCC4, ABCF1, ABCG2, ABI1, ACAT2, ACLY, ACO2, ACP1, ACSL4, ACTA1, ACTB, ACTG1, ACTN1, ACTN4, ACTR1A, ACTR2, ACTR3, ADAM10, ADAM15, ADAM17, ADAM9, ADCY9, ADGRG2, ADSL, ADSS2, AGFG1, AGRN, AHCY, AHCYL1, AHNAK, AHSA1, AIDA, AK1, AKR1A1, AKR1B1, ALDH16A1, ALDH3B1, ALDH9A1, ALDOA, ALDOC, ALPL, ALPP, ANKH, ANLN, ANO6, ANTXR1, ANXA1, ANXA11, ANXA2, ANXA3, ANXA4, ANXA5, ANXA6, ANXA7, AP1B1, AP2A1, AP2A2, AP2B1, AP2M1, APEH, APRT, ARF1, ARF6, ARG1, ARHGAP18, ARHGAP39, ARHGDIA, ARL8B, ARPC1B, ARPC3, ARPC4, ARRDC1, ASNS, ASS1, ATAD3C, ATIC, ATP11A, ATP11C, ATP13A3, ATP1A1, ATP1B1, ATP1B3, ATP2B1, ATP2B4, ATP5F1A, ATP5F1B, ATP6V0A1, ATP6V1A, ATP6V1B2, ATXN10, AXL, AZGP1, B2M, BAIAP2, BAIAP2L1, BASP1, BCAM, BCL2L12, BLVRA, BLVRB, BMPR1A, BROX, BSG, BST2, BTN2A1, BUB3, BZW1, BZW2, CAB39, CACYBP, CAD, CADM1, CADM4, CALD1, CALR, CAND1, CAP1, CAPG, CAPN1, CAPN2, CAPZA1, CAPZA2, CAPZB, CARMIL1, CASK, CASKIN2, CASP14, CAT, CAV1, CBR1, CBS, CCNB1, CCT2, CCT3, CCT4, CCT5, CCT6A, CCT7, CCT8, CD109, CD276, CD44, CD46, CD47, CD55, CD58, CD59, CD63, CD9, CDC123, CDC37, CDC42, CDC42BPA, CDC42BPB, CDC42EP4, CDC50A, CDCA3, CDH10, CDK1, CELSR2, CEMIP2, CEP55, CFB, CFI, CFL1, CFL2, CHMP1B, CHMP2A, CHMP4B, CHMP6, CHORDC1, CIB1, CIT, CKB, CLIC1, CLIC4, CLMP, CLSTN1, CLTC, CLU, CMBL, CMPK1, CNDP2, CNNM3, CNOT12, CNP, COASY, COL12A1, COL18A1, COL4A1, COL4A2, COL5A1, COL6A1, COPS4, CORO1B, CORO1C, CPM, CPNE1, CPNE3, CPNE8, CPS1, CRABP2, CRK, CRKL, CSDE1, CSE1L, CSK, CSNK1G3, CSPG4, CSRP1, CSTA, CTDSP1, CTH, CTNNA1, CTNNAL1, CTNND1, CTPS1, CTSZ, CTTN, CXADR, CXCR4, CYFIP1, CYRIB, DAB2, DAG1, DARS1, DBN1, DBNL, DCD, DCTN1, DDAH1, DDAH2, DDB1, DDR2, DDX19A, DDX21, DDX3X, DDX5, DHX9, DIAPH1, DIP2B, DLG1, DLG3, DMD, DNAJA1, DNAJA2, DNAJB4, DNAJC7, DNM2, DOCK10, DOCK7, DOCK9, DPP3, DPYSL2, DSC1, DSG1, DSG2, DSP, DSTN, DYNC1H1, DYNC1I2, DYNC1LI1, ECEL1, EDF1, EDIL3, EEF1A1, EEF1B2, EEF1D, EEF1G, EEF2, EFHD2, EFNB1, EFR3A, EFTUD2, EGFR, EHD1, EHD2, EHD4, EIF2S1, EIF2S3, EIF3B, EIF3C, EIF3D, EIF3K, EIF3L, EIF3M, EIF4A1, EIF4A3, EIF4B, EIF5, EIF5A, EIF6, ELMO2, ENAH, ENG, ENO1, ENO3, EPB41, EPB41L1, EPB41L2, EPB41L5, EPHA2, EPHB4, EPPK1, EPRS1, EPS15, EPS15L1, ERBB2, ERBIN, ERC1, ETF1, EZR, F10, F11R, FABP3, FAM234A, FARP1, FARP2, FASN, FBLN2, FDPS, FERMT1, FERMT2, FH, FHL2, FKBP4, FLNA, FLNB, FLOT1, FLOT2, FLVCR1, FMNL1, FMNL2, FN1, FOLR1, FRMD8, FSCN1, FTH1, FYN, G6PD, GALK1, GANAB, GAPDH, GART, GDA, GDI1, GDI2, GFPT1, GGCT, GGH, GGT1, GIPC1, GLG1, GLO1, GLOD4, GLRX3, GMPS, GNA11, GNA13, GNAI1, GNAI2, GNAI3, GNAO1, GNAQ, GNAS, GNB1, GNB2, GNB4, GNG12, GNPDA1, GOLGA7, GOT1, GOT2, GPC1, GPI, GPR37, GPRIN1, GRB2, GRK6, GSDME, GSN, GSR, GSS, GSTM3, GYS1, H1-4, H2AC14, H2BC13, H3C15, H4C1, HARS1, HBB, HEBP1, HGH1, HLA-A, HLA-C, HMGCS1, HNRNPA2B1, HNRNPC, HNRNPH1, HNRNPK, HNRNPU, HP, HPD, HPRT1, HPX, HRAS, HSP90AA1, HSP90AB1, HSP90B1, HSPA1B, HSPA4, HSPA4L, HSPA5, HSPA8, HSPA9, HSPB1, HSPD1, HSPG2, HSPH1, HTATIP2, HTRA1, IARS1, ICAM1, IDE, IDH1, IGF1R, IGSF3, IGSF8, IL17RA, ILK, IMPA1, IMPA2, IMPDH2, INPP5A, INSR, IPO5, IPO7, IPO9, IQGAP1, IQGAP3, IST1, ITGA1, ITGA2, ITGA3, ITGAV, ITGB1, ITGB3, ITGB5, ITIH4, ITSN1, JAK1, JUP, KIF14, KIF23, KIF5B, KIFBP, KIRREL1, KPLCE, KPNA2, KPNA6, KPNB1, KPRP, KRAS, KRT18, L1CAM, LAMA1, LAMA5, LAMB1, LAMC1, LAMP1, LANCL1, LAP3, LASP1, LCN1, LDHA, LDHB, LGALS3, LGALS3BP, LIFR, LIMA1, LIN7C, LLGL1, LLGL2, LMNA, LOXL2, LPL, LRPPRC, LRRC57, LRRC8A, LSR, LTA4H, LYN, LYPD3, LYPLA1, LYZ, M6PR, MACROH2A1, MAMDC2, MAP2K1, MAP2K2, MAP4K4, MAPK1, MARCKS, MARCKSL1, MARK2, MAT2A, MCAM, MDH1, MELTF, MET, MGRN1, MICA, MIF, MINK1, MME, MMP12, MMP15, MOB1A, MPP7, MPZL1, MRI1, MSLN, MSN, MTAP, MTHFD1, MVB12A, MYG1, MYH10, MYH9, MYL12A, MYL6, MYO10, MYO1B, MYO1C, MYO1E, MYOF, NACA, NAMPT, NANS, NAP1L1, NAP1L4, NAPA, NAPRT, NARS1, NCCRP1, NCK1, NCKAP1, NCS1, NCSTN, NDRG1, NECTIN2, NF2, NHERF1, NHERF2, NHSL3, NIBAN1, NIBAN2, NIT2, NME1, NME2, NOS1AP, NOTCH1, NOTCH2, NPEPPS, NPR1, NPR3, NPTN, NQO1, NRAS, NRDC, NSF, NUCLEOLIN, NUDT5, NUMB, OBSL1, OLA1, P4HB, PA2G4, PABPC1, PACSIN2, PACSIN3, PAFAH1B1, PAICS, PAK2, PAK4, PALLD, PALM, PARK7, PARP1, PARVA, PCBP1, PCBP2, PCDH17, PCDH7, PCNA, PCSK9, PDAP1, PDCD10, PDCD6, PDCD6IP, PDE10A, PDIA3, PDIA6, PDLIM1, PDLIM5, PDPK1, PEBP1, PFAS, PFKL, PFKM, PFKP, PFN1, PGAM1, PGD, PGK1, PGLS, PGM1, PHACTR4, PHGDH, PHLDA2, PI4KA, PIP4K2A, PIP4K2C, PIP5K1A, PIR, PITPNB, PKM, PKN2, PKP1, PKP3, PLAUR, PLCB3, PLCD3, PLCL2, PLEC, PLIN3, PLP2, PLS3, PLSCR1, PLXNA1, PLXNB2, PLXND1, PMM2, PNP, PODXL, PPA1, PPAT, PPFIA1, PPFIBP1, PPIA, PPIB, PPID, PPM1H, PPME1, PPP1CA, PPP1R12A, PPP1R14B, PPP1R18, PPP2CA, PPP2R1A, PPP2R1B, PPP2R2A, PPP2R5D, PPP3CA, PPP5C, PRDX1, PRDX2, PRDX6, PRKAR1A, PRKDC, PRMT1, PRNP, PROCR, PROSER2, PRPF19, PRSS56, PSAT1, PSEN1, PSMA1, PSMA4, PSMA5, PSMA6, PSMA7, PSMB1, PSMB4, PSMB5, PSMB6, PSMC1, PSMC2, PSMC3, PSMC5, PSMC6, PSMD1, PSMD11, PSMD12, PSMD13, PSMD2, PSMD3, PSMD4, PSMD5, PSMD7, PSME2, PSPH, PTGFRN, PTP4A1, PTPN11, PTPRA, PTPRF, PTPRJ, PTPRS, PVR, PXDN, RAB10, RAB11B, RAB13, RAB14, RAB18, RAB1A, RAB1B, RAB20, RAB21, RAB22A, RAB23, RAB2A, RAB34, RAB35, RAB4A, RAB5A, RAB5C, RAB6A, RAB7A, RAB8A, RAB8B, RAB9A, RABGGTB, RAC1, RACGAP1, RACK1, RAD23B, RALA, RALB, RAN, RANBP1, RAP1A, RAP1B, RAP2B, RAP2C, RAPH1, RASA3, RASAL2, RBBP4, RBBP7, RDX, RHBDF2, RHEB, RHOA, RHOB, RHOC, RHOF, RHOG, RIPOR1, RNF149, RNH1, RNPEP, ROBO1, ROCK2, ROR2, RP2, RPL10, RPL10A, RPL11, RPL12, RPL13, RPL13A, RPL14, RPL15, RPL17, RPL18, RPL18A, RPL19, RPL21, RPL22, RPL23A, RPL24, RPL26, RPL27, RPL27A, RPL28, RPL29, RPL3, RPL30, RPL31, RPL34, RPL36, RPL4, RPL5, RPL6, RPL7, RPL7A, RPL8, RPL9, RPLP0, RPLP2, RPN1, RPS11, RPS12, RPS13, RPS14, RPS15, RPS15A, RPS16, RPS17, RPS18, RPS19, RPS2, RPS20, RPS21, RPS23, RPS25, RPS26, RPS27, RPS28, RPS3, RPS3A, RPS4X, RPS5, RPS6, RPS6KA3, RPS7, RPS8, RPS9, RPSA, RRAS, RRAS2, RRM1, RRM2, RTCB, RTN4, RTN4RL2, RUVBL1, RUVBL2, S100A8, S100A9, SBDS, SCAMP3, SCARB1, SCARB2, SCRIB, SDC1, SDC2, SDCBP, SEC31A, SELENBP1, SEPTIN10, SEPTIN11, SEPTIN2, SEPTIN6, SEPTIN7, SEPTIN9, SERBP1, SERPINB1, SERPINB12, SERPINB5, SERPINB6, SERPINH1, SF3B3, SFN, SH3BP4, SH3GL1, SHC1, SHCBP1, SHMT2, SLC12A2, SLC12A7, SLC16A1, SLC16A3, SLC16A6, SLC19A1, SLC1A4, SLC1A5, SLC22A5, SLC26A2, SLC29A1, SLC2A1, SLC2A3, SLC30A1, SLC38A1, SLC38A2, SLC39A10, SLC39A14, SLC39A6, SLC3A2, SLC43A1, SLC43A3, SLC44A1, SLC44A2, SLC46A1, SLC4A2, SLC52A2, SLC5A3, SLC5A6, SLC6A6, SLC6A9, SLC7A1, SLC7A2, SLC7A5, SLCO4A1, SLK, SMC2, SMOC1, SMPDL3B, SMS, SNAP23, SNAP25, SNAP29, SND1, SNTB1, SNTB2, SNX27, SOD1, SORD, SPAG1, SPECC1, SPTAN1, SPTBN1, SQSTM1, SRC, SRGAP1, SRGAP2, SRI, ST13, STAT1, STAT3, STEAP3, STIP1, STK10, STK24, STK26, STMN1, STOM, STON2, STRAP, STX2, STX3, STX4, STX7, STXBP1, STXBP2, STXBP3, SUSD2, SYNCRIP, SYNGR2, TAGLN2, TALDO1, TAOK1, TAOK3, TARS1, TBC1D10A, TBC1D10B, TBCA, TBCD, TBXA2R, TCP1, TENM3, TES, TF, TFG, TFRC, TGFBR1, TGM1, TGM3, THBS1, THOP1, TJP1, TJP2, TKT, TLN1, TLN2, TM4SF1, TM9SF2, TMEM106B, TMEM132A, TMEM237, TNFAIP2, TNFRSF10A, TNFSF9, TNPO1, TNS1, TNS3, TPD52L2, TPI1, TPM3, TPM4, TPP2, TPT1, TRIP10, TRIP13, TRIP6, TSG101, TSPAN3, TTC39C, TTC7A, TTR, TTYH3, TUBA1B, TUBA4A, TUBB, TUBB4B, TUBB6, TUFM, TXNL1, TXNRD1, TYK2, TYMP, TYMS, UAP1, UBA1, UBA52, UBE2M, UBE2N, UBE2V1, UCK2, UGDH, UGP2, UNC45A, USP14, USP5, USP6NL, USP7, UTRN, VAMP3, VAMP8, VANGL1, VARS1, VASP, VAT1, VCL, VCP, VDAC1, VIM, VPS26A, VPS29, VPS35, VPS4A, VTA1, WARS1, WASF2, WASL, WDR1, WDR48, WLS, XPNPEP1, XPO1, XRCC5, XRCC6, YARS1, YBX1, YES1, YKT6, YWHAB, YWHAE, YWHAG, YWHAH, YWHAQ, YWHAZ, ZC3HAV1, ZDHHC5, ZYX

Column: JEV2-15-e70394-s001.xlsx-Venn-Gene_names_1
Genes (1180): AAAS, AARS1, ABCB6, ABCC1, ABCC2, ABCC4, ABCC5, ABCF1, ABCG2, ABI1, ABTB2, ACAT2, ACLY, ACO1, ACP1, ACSL4, ACTA1, ACTB, ACTG1, ACTN1, ACTN4, ACTR1A, ACTR2, ACTR3, ADAM10, ADAM15, ADAM17, ADAM9, ADCY9, ADGRG2, ADSL, ADSS2, AFAP1, AFDN, AGFG1, AGRN, AHCY, AHCYL1, AHNAK, AHSA1, AIDA, AIFM2, AKR1A1, AKR1B1, ALDH1L1, ALDH3B1, ALDH7A1, ALDH9A1, ALDOA, ALDOC, ALPP, ANKFY1, ANKH, ANLN, ANTXR1, ANXA1, ANXA11, ANXA2, ANXA3, ANXA4, ANXA5, ANXA6, ANXA7, AP1B1, AP2A1, AP2A2, AP2B1, AP2M1, APEH, APRT, ARF1, ARF4, ARF6, ARG1, ARHGAP18, ARHGAP39, ARHGDIA, ARHGEF7, ARL8B, ARPC1B, ARPC2, ARPC3, ARPC4, ARRDC1, ASNS, ASS1, ATAD3C, ATIC, ATP11A, ATP11C, ATP13A3, ATP1A1, ATP1B1, ATP1B3, ATP2B1, ATP2B4, ATP5F1A, ATP5F1B, ATP6V0A1, ATP6V1A, ATP6V1C1, ATRN, ATXN10, AXL, AZGP1, B2M, BAG2, BAG5, BAIAP2, BAIAP2L1, BASP1, BCAM, BCAR1, BCL2L12, BLVRA, BLVRB, BPNT1, BSG, BST2, BTN2A1, BUB3, BZW1, BZW2, C1orf226, CA9, CAB39, CACYBP, CAD, CADM1, CADM4, CALD1, CALML5, CALR, CAND1, CAP1, CAPG, CAPN1, CAPN2, CAPZA1, CAPZB, CARHSP1, CARMIL1, CASK, CASKIN2, CASP14, CAV1, CBARP, CBR1, CBS, CCNY, CCNYL1, CCT2, CCT3, CCT4, CCT5, CCT6A, CCT7, CCT8, CD109, CD151, CD276, CD44, CD46, CD47, CD55, CD58, CD59, CD63, CD70, CD81, CD82, CD9, CD99L2, CDC123, CDC37, CDC42, CDC42BPA, CDC42BPB, CDC42EP4, CDC50A, CDCA3, CDK1, CELSR2, CEMIP2, CFB, CFI, CFL1, CFL2, CHMP1B, CHMP2A, CHMP4B, CHMP6, CHORDC1, CIB1, CIT, CKB, CLDND1, CLIC1, CLIC4, CLMP, CLSTN1, CLTA, CLTC, CLU, CMBL, CMPK1, CNDP2, CNN2, CNNM3, CNNM4, CNOT12, CNP, COL12A1, COL18A1, COL4A1, COL4A2, COL5A1, COL6A1, COPA, COPS3, COPS4, CORO1B, CORO1C, COTL1, CPNE3, CPNE8, CPS1, CRABP2, CRKL, CSDE1, CSE1L, CSK, CSNK1G3, CSPG4, CSRP1, CSTA, CTH, CTNNA1, CTNNAL1, CTNND1, CTPS1, CTSD, CTTN, CUL1, CXADR, CXCR4, CYFIP1, CYRIB, CYSTM1, DAAM1, DAB2, DAB2IP, DAG1, DBN1, DCD, DCTN1, DDAH1, DDB1, DDR1, DDR2, DDX19A, DDX21, DDX3X, DDX5, DHX9, DIAPH1, DIP2B, DLG1, DLG3, DLG5, DMD, DNAJA1, DNAJA2, DNAJB1, DNAJB4, DNAJC7, DNM2, DOCK1, DOCK10, DOCK5, DOCK7, DOCK9, DPP3, DPYSL2, DSC1, DSG1, DSG2, DSP, DSTN, DTYMK, DYNC1H1, DYNC1I2, ECEL1, EDF1, EDIL3, EEF1A1, EEF1B2, EEF1D, EEF1G, EEF2, EFHD2, EFNB1, EFR3A, EFR3B, EFTUD2, EGFR, EHBP1L1, EHD1, EHD2, EHD4, EIF1AX, EIF2S1, EIF2S3, EIF3A, EIF3B, EIF3C, EIF3D, EIF3E, EIF3F, EIF3K, EIF3L, EIF3M, EIF4A1, EIF4A3, EIF4B, EIF4G1, EIF4H, EIF5A, ELMO2, ELP1, ENAH, ENG, ENO1, ENO3, ENTPD2, EPB41, EPB41L1, EPB41L2, EPB41L5, EPHA2, EPHB4, EPPK1, EPRS1, EPS15, EPS15L1, ERBB2, ERBIN, ERC1, ETF1, EZR, F10, F11R, FABP3, FAM171A2, FAM234A, FARP1, FARP2, FAS, FASN, FBLN2, FDPS, FERMT1, FERMT2, FH, FHL2, FKBP1A, FKBP4, FLNA, FLNB, FLOT1, FLOT2, FLVCR1, FMNL1, FMNL2, FN1, FOLR1, FRMD8, FSCN1, FTH1, FYN, G6PD, GALK1, GAPDH, GART, GCLM, GCN1, GDA, GDI1, GDI2, GFPT1, GGCT, GGH, GGT1, GIPC1, GIPC3, GIT1, GLOD4, GLRX3, GMFB, GMPS, GNA11, GNA12, GNA13, GNAI1, GNAI2, GNAI3, GNAO1, GNAQ, GNAS, GNB1, GNB2, GNB4, GNE, GNG12, GOLGA7, GOT1, GPC1, GPI, GPR37, GPRIN1, GRB2, GRK6, GSDMA, GSDME, GSN, GSPT1, GSR, GSS, GTPBP2, GYS1, H1-4, H2AC14, H2BC13, H3C15, H4C1, HARS1, HBB, HEBP1, HGH1, HGS, HINT1, HLA-A, HLA-C, HMGCS1, HNRNPA2B1, HNRNPC, HNRNPH1, HNRNPK, HNRNPU, HP, HPD, HPRT1, HPX, HRAS, HSP90AA1, HSP90AB1, HSP90B1, HSPA1B, HSPA4, HSPA4L, HSPA5, HSPA8, HSPA9, HSPB1, HSPBP1, HSPD1, HSPG2, HSPH1, HTATIP2, HTRA1, HYCC1, IARS1, ICAM1, IDE, IDH1, IFITM1, IFT25, IGF1R, IGF2R, IGSF3, IGSF8, IL10RB, IL17RA, IL1RAP, IL6ST, ILK, IMPA1, IMPDH2, INPP5A, INSR, IPO4, IPO5, IPO7, IPO9, IQGAP1, IQGAP3, IST1, ITGA1, ITGA2, ITGA3, ITGA5, ITGA6, ITGAV, ITGB1, ITGB1BP1, ITGB5, ITIH4, ITSN1, JAK1, JOSD1, JUP, KIDINS220, KIF14, KIF23, KIF5B, KIFBP, KIRREL1, KPLCE, KPNA1, KPNA2, KPNA6, KPNB1, KPRP, KRAS, KRT18, KYNU, L1CAM, LAMA1, LAMA5, LAMB1, LAMC1, LAMP1, LAMP2, LANCL1, LAP3, LARP1, LARS1, LASP1, LDHA, LDHB, LGALS1, LGALS3BP, LGALS7, LIFR, LIMA1, LIN7C, LLGL1, LLGL2, LMNA, LOXL2, LPL, LPP, LRFN1, LRP6, LRPPRC, LRRC1, LRRC57, LRRC8A, LSR, LTA4H, LTBR, LYN, LYPD3, LYPLA1, M6PR, MACF1, MAP2K1, MAP2K2, MAP4K4, MAPK1, MARCKS, MARCKSL1, MARK2, MAT2A, MAT2B, MCAM, MDH1, MELTF, MET, MFGE8, MGRN1, MICA, MIF, MINK1, MISP, MME, MMP12, MMP15, MOB1A, MPP7, MPZL1, MPZL2, MSLN, MSN, MTHFD1, MTOR, MVB12A, MYG1, MYH10, MYH9, MYL12A, MYL6, MYO10, MYO1B, MYO1C, MYO1E, MYO9B, MYOF, NAA50, NACA, NAMPT, NANS, NAP1L1, NAP1L4, NAPA, NAPG, NAPRT, NARS1, NCAPD2, NCCRP1, NCK1, NCKAP1, NCS1, NCSTN, NDRG1, NECTIN2, NEDD9, NF2, NHERF1, NHERF2, NHSL3, NIBAN1, NIBAN2, NME1, NME2, NOS1AP, NOTCH1, NOTCH2, NPEPPS, NPR1, NPR3, NPTN, NQO1, NRAS, NRDC, NSF, NSFL1C, NT5E, NUCLEOLIN, NUDC, NUDT5, NUMB, NUP93, OBSL1, OLA1, OLR1, OSBP, P4HB, PA2G4, PABPC1, PACSIN2, PACSIN3, PAFAH1B1, PAICS, PAIP1, PAK2, PAK4, PALLD, PALM, PAPSS2, PARK7, PARP1, PARVA, PARVB, PCBP1, PCBP2, PCDH1, PCDH17, PCDH7, PCNA, PCSK9, PDAP1, PDCD10, PDCD5, PDCD6, PDCD6IP, PDE10A, PDIA3, PDLIM1, PDLIM5, PEBP1, PFAS, PFDN4, PFKL, PFKM, PFKP, PFN1, PGAM1, PGD, PGK1, PGLS, PGM1, PHACTR4, PHGDH, PHLDA2, PHLDB1, PI4KA, PIP4K2A, PIP4K2C, PIP5K1A, PIR, PITPNB, PKM, PKN2, PKP1, PKP3, PKP4, PLAUR, PLCB3, PLCD3, PLCL2, PLEC, PLEKHO2, PLIN3, PLS1, PLS3, PLSCR1, PLSCR3, PLXNA1, PLXNB2, PLXND1, PMM2, PNP, PODXL, PPA1, PPAT, PPFIA1, PPFIBP1, PPIA, PPIB, PPM1H, PPME1, PPP1CA, PPP1CB, PPP1R12A, PPP1R14B, PPP1R16A, PPP1R18, PPP2CA, PPP2R1A, PPP2R2A, PPP2R5D, PPP3CA, PPP5C, PRAG1, PRDX1, PRDX2, PRDX6, PRKAR1A, PRKDC, PRMT1, PRNP, PROSER2, PRSS23, PRSS56, PSAT1, PSEN1, PSMA1, PSMA4, PSMA5, PSMA6, PSMA7, PSMB4, PSMB5, PSMB6, PSMC1, PSMC2, PSMC3, PSMC5, PSMC6, PSMD11, PSMD12, PSMD13, PSMD2, PSMD3, PSMD9, PTGES3, PTGFRN, PTHLH, PTK2, PTP4A1, PTP4A2, PTPN11, PTPRA, PTPRF, PTPRJ, PTPRS, PUS1, PVR, PXDN, PXN, RAB10, RAB11B, RAB13, RAB14, RAB18, RAB1A, RAB1B, RAB20, RAB21, RAB22A, RAB23, RAB2A, RAB34, RAB35, RAB4A, RAB5C, RAB6A, RAB7A, RAB8A, RAB8B, RAB9A, RABGGTB, RAC1, RACGAP1, RACK1, RALA, RALB, RAN, RANBP1, RANGAP1, RAP1A, RAP1B, RAP2B, RAP2C, RAPH1, RASA3, RASAL2, RBBP7, RDX, RHBDF2, RHEB, RHOA, RHOB, RHOC, RHOF, RHOG, RIPOR1, RNF149, RNH1, RNPEP, ROBO1, ROCK1, ROCK2, ROR1, ROR2, RP2, RPL10, RPL10A, RPL11, RPL12, RPL13, RPL13A, RPL14, RPL15, RPL17, RPL18, RPL18A, RPL19, RPL22, RPL23, RPL23A, RPL24, RPL26, RPL27, RPL27A, RPL28, RPL29, RPL3, RPL30, RPL31, RPL34, RPL35, RPL36, RPL36AL, RPL4, RPL5, RPL6, RPL7, RPL7A, RPL8, RPL9, RPLP0, RPLP2, RPN1, RPS10, RPS11, RPS12, RPS13, RPS14, RPS15, RPS15A, RPS16, RPS17, RPS18, RPS19, RPS2, RPS20, RPS21, RPS23, RPS25, RPS26, RPS27, RPS28, RPS3, RPS3A, RPS4X, RPS5, RPS6, RPS6KA3, RPS7, RPS8, RPS9, RPSA, RRAS, RRAS2, RRM1, RRM2, RSPRY1, RTCB, RTN4, RTN4RL2, RUVBL1, RUVBL2, S100A10, S100A11, S100A4, S100A8, S100A9, SBDS, SCAMP3, SCARB1, SCARB2, SCRIB, SDC1, SDC2, SDC4, SDCBP, SELENBP1, SEPTIN10, SEPTIN11, SEPTIN2, SEPTIN6, SEPTIN7, SEPTIN9, SERBP1, SERPINB1, SERPINB12, SERPINB3, SERPINB6, SF3B3, SFN, SH3BP4, SH3GL1, SHC1, SHCBP1, SKP1, SLC12A2, SLC12A7, SLC16A1, SLC16A3, SLC16A6, SLC19A1, SLC1A4, SLC1A5, SLC22A5, SLC26A2, SLC29A1, SLC2A1, SLC2A3, SLC30A1, SLC38A1, SLC38A2, SLC39A10, SLC39A14, SLC39A6, SLC3A2, SLC43A1, SLC43A3, SLC44A1, SLC44A2, SLC46A1, SLC4A2, SLC4A7, SLC52A2, SLC5A3, SLC5A6, SLC6A6, SLC6A8, SLC6A9, SLC7A1, SLC7A2, SLC7A5, SLC7A6, SLCO4A1, SLK, SMC4, SMOC1, SMPDL3B, SMS, SNAP23, SNAP25, SNAP29, SND1, SNTB1, SNTB2, SNX27, SOD1, SORD, SPAG1, SPECC1, SPTAN1, SPTBN1, SQSTM1, SRC, SRGAP1, SRGAP2, SRGAP3, SRI, ST13, STAT1, STEAP3, STIP1, STK10, STK24, STK26, STK38, STOM, STON2, STRAP, STX11, STX2, STX4, STXBP1, STXBP2, STXBP3, SUSD2, SWAP70, SYNCRIP, TAGLN2, TALDO1, TANC1, TAOK1, TAOK3, TARS1, TBC1D10A, TBC1D10B, TBCA, TBCD, TBXA2R, TCP1, TENM3, TES, TF, TFRC, TGFBR1, TGM1, TGM3, THBS1, THOP1, TIMP3, TINAGL1, TJP1, TJP2, TKFC, TKT, TLN1, TLN2, TM4SF1, TMBIM1, TMC6, TMC7, TMEM106B, TMEM132A, TMEM237, TNFAIP2, TNFRSF10A, TNFSF9, TNPO1, TNS1, TNS3, TOM1L1, TPI1, TPM3, TPM4, TPP2, TPT1, TRAF7, TRAPPC3, TRIP10, TRIP13, TRIP6, TSG101, TSN, TSPAN14, TTC7A, TTLL12, TTYH3, TUBA1B, TUBA4A, TUBB, TUBB4B, TUBB6, TUFM, TWF1, TXNDC17, TXNIP, TXNRD1, TYK2, TYMP, TYMS, UAP1, UBA1, UBA52, UBA6, UBE2C, UBE2L3, UBE2M, UBE2N, UBE2V1, UBTD1, UGP2, UNC45A, USP14, USP43, USP5, USP6NL, USP7, UTRN, VAMP3, VAMP8, VANGL1, VARS1, VASP, VAT1, VCL, VCP, VIM, VPS26A, VPS28, VPS29, VPS35, VTA1, VTN, WARS1, WASF2, WASL, WDR1, WDR44, WDR48, WIPF2, WLS, WWP1, XPNPEP1, XPO1, XRCC5, XRCC6, YARS1, YBX1, YES1, YKT6, YWHAB, YWHAE, YWHAG, YWHAH, YWHAQ, YWHAZ, ZC3HAV1, ZDHHC5, ZYX
